Gene lists read by software from the paper's tables and supplementary files (Rummagene). Names were converted to human gene symbols, whatever the organism studied; row order is not kept.

Genes (6): HDGFL2, LRP1, LRP2, LRP3, LRP4, USP6
Column: pone.0129471.pdf-1-Portfolio

Paper: PMC4473272
